Paper: PMC9394212
Gene lists read by software from the paper's tables and supplementary files (Rummagene). Names were converted to human gene symbols, whatever the organism studied; row order is not kept.

Column: jitc-2022-004759supp005.xlsx-Sheet1-Antibody
Genes (21): CD28, ITGAE, CD19, CD8A, CD38, TFRC, PTPRC, CD27, KLRG1, NCAM1, IL7R, ENTPD1, B3GAT1, TIGIT, CD14, CD69, KLRB1, ICOS, CD4, CX3CR1, CCR7

Column: jitc-2022-004759supp004.xlsx-Sheet1-Unnamed_5
Genes (606): MACF1, MNS1, RAC1, LMO7, PI4KB, AAK1, DHX57, EPN3, RALBP1, FLYWCH2, CCNDBP1, ZHX2, COL12A1, VIPAS39, BCAS2, PKN1, AFAP1, RC3H1, SURF6, MITD1, DMXL2, HEATR4, PAN3, PPARG, PCIF1, ATR, RIPK3, TUBGCP6, SMYD3, ERN1, OSGIN2, ZNF443, ANKRD50, PTTG1IP, STK11IP, DOK1, TOPBP1, ARF6, WASHC3, PTPRO, GLT8D1, LVRN, TEX2, LRSAM1, NACA, ZNF598, BRD4, RAD9A, RNF114, TAS2R43, MLH1, ITPR2, KLHL18, SLC35A1, SZT2, JPH2, RLF, GTF3C1, XPNPEP3, KIF13B, KDM6A, CDAN1, CAVIN4, PKP3, PSMC3, CLTC, MSH3, NLRP1, SUCLA2, GNA15, NFIB, KIF20B, VMP1, CPSF6, MAVS, TAS2R46, FOXO1, SLC35A5, PPP1R12A, ZNF534, LMF1, ECI1, SETD1A, MYBL2, MIF, ZDHHC23, TGFB1, PKHD1, LAMB2, DDX46, RTTN, DMXL1, SRCAP, RPAP2, FNBP4, AGFG2, TICRR, RAB3IP, WDR36, HPS1, CLASRP, MORC1, NUCKS1, PSMG2, FLNA, ALG13, MAN2A1, MIGA1, TRAPPC8, RAB11FIP3, REEP6, KPNA3, ZNF518A, ZFYVE16, GEMIN5, UBR3, SIDT2, MPHOSPH9, TSKU, CUL3, XPOT, CERT1, BMS1, PCDHGB7, CFAP43, GNA12, NCOA6, RPL7, HRNR, CPNE8, FGFR3, ABCA1, RWDD4, KALRN, CNOT1, SCCPDH, TTLL7, GBP3, FNDC3B, ADGRL2, COMMD1, SEC22B, ENG, TANC2, ITPRIPL2, SBF2, ARHGAP26, DOCK3, CHD9, TACSTD2, COPS6, ZNF304, ERVV-1, PTPN14, MFSD2A, ACSF3, KDM6B, ITGA6, FAM114A1, THBD, SIDT1, PRKCZ, BIRC6, ZNF486, CD14, AARSD1, DST, CSPP1, PCNX3, THBS1, ZWILCH, UBAP2L, MAP2, HNRNPUL2, HECTD4, XAB2, MTRF1L, KPRP, MMS19, RBM15, NBAS, SOD2, ANKDD1A, SS18L1, ST6GALNAC4, FBRS, NLRC5, MRPS34, CYCS, SLFN5, NEDD4, GTPBP2, LCTL, GRHL3, PLOD1, TAF5, CCDC15, SMAD7, AKAP13, FAM162A, G2E3, GNA13, RNF216, HIVEP2, ZNF577, PRR14, ACRBP, TXNRD3, CTIF, NOA1, RSF1, PRG4, UPF2, SPAST, USP54, TPRG1, C1GALT1, CAD, LRP6, PTPRE, SLC6A15, IRF2, RCAN3, CARD6, DHX9, DNAJC11, MMP14, PACS2, LMBRD2, MANBA, ADIPOR2, TRHDE, SPIN1, SPECC1L, NCAPG, ANPEP, COL4A4, PIKFYVE, FLAD1, FAM171A2, CDKAL1, PARP14, TEP1, MUC4, PTCD3, PGAP1, STAU1, DROSHA, TTF1, CREB3L4, CEP350, ZNF415, FAM227A, UBE4B, AKAP9, FAM171B, AP1M1, CSDE1, ZNF608, CHAF1B, PRKD1, TMEM209, NSD3, PRR12, USP48, SRM, UHRF2, SGO2, INO80, DOCK1, H2BC9, RAP1GAP, RFXANK, KDM1A, CD2AP, NEDD9, ANKRD11, ZNF44, UBR5, CREBBP, ECHDC2, NUP153, CHD7, FKBP10, MYO9A, PTK2B, NPAS2, AHCY, PEMT, CUL1, EDEM3, PLEKHG6, NIPAL2, RAD50, SLC44A5, LMAN1, CEP250, LAMA1, GINS2, PDPR, WFS1, CAMK2G, HNRNPF, MED13, ZNF136, EPPK1, ZNF676, CA12, IPO5, SOS2, R3HCC1, KRABD3, SLF2, FOCAD, PARG, ANKHD1-EIF4EBP3, ZNF710, KRCC1, FANCF, LTBP2, MCM3AP, TBX1, ARAP3, PTER, PPCS, NOSIP, F2RL1, ERC2, IL20RA, MIA2, PHF12, SPG21, CEP68, TP53, RXRA, MST1R, ZNF24, IL1RAP, HMGCS2, QTMAN, GPC4, THADA, KMT2D, SF3A3, NR3C1, KTN1, PIH1D2, UNC13D, MAGEA4, EHHADH, LRIG2, PTK7, PTPRB, RERE, ADAM15, PIM3, ATAD5, TTBK2, DIAPH3, CTSA, MMP9, CCAR2, PPFIBP1, CFHR4, SCAF4, IRS1, FAM13B, UTP20, BRD1, LTBP3, DIS3L, TAF1, DTX2, DISC1, CDC45, WDR6, DCAF7, TBC1D10B, SLC35E2B, OBSCN, ELOVL6, CFL2, TMEM245, RUSC2, NUFIP2, METTL13, MGA, MAP3K7CL, ZMYND8, ZFAT, NAA10, ARF5, HOOK1, NYNRIN, TEAD4, ASS1, SAMD9, SLC26A2, PNPLA8, ZNF451, ATM, IKBKG, HERC1, XPC, UFSP2, DNAJC6, LPAR3, ZNF511, COG7, OTUD4, UBP1, SORBS2, RCC2, AHNAK2, ZNF695, GRIP1, DEF8, KAT6B, SF3B1, USP43, C1RL, OR8B3, BAP1, FAM120A, AOPEP, RUVBL2, CLSPN, ZNF236, DQX1, KBTBD2, SMARCA2, KLHL7, UQCRC2, ZFYVE9, RAB30, EIF2AK4, RINT1, PIK3C2A, MICU2, CNOT2, TRPV1, TSC1, PLXNB2, MOCOS, DPP8, SLC38A6, GPNMB, SLC5A12, RPA1, FDFT1, RIMS2, PADI3, PPIL1, DDHD1, ZNF556, NPRL3, OBI1, PDS5A, PTGES3L-AARSD1, MICU1, MRPL3, SLC44A3, PUM2, SHANK3, MRPL28, PRPF19, ANAPC13, SMG1, PGD, TPR, NDST3, FARSB, CNIH3, DLG3, TP53RK, NCAM2, IFI44, SCFD1, IER3, FANCA, SHARPIN, HLA-DQA1, AKT2, LPCAT1, CXXC5, GCN1, COG1, NOMO2, KIDINS220, SIRT2, LRRC23, NFIA, SPATA6, CPLANE1, ACO2, PPP2CB, IFT81, SMTN, TMED9, EGLN1, BBOX1, MUC6, DOCK7, ZNF432, ECPAS, TTLL5, F12, PSME4, NFATC1, DAG1, CYB561A3, R3HDM1, SLCO6A1, LSM14A, ZNF268, SELENOI, TNFRSF11A, CDH19, CDC40, CAPRIN2, CENPU, ELL2, ANKHD1, C1orf116, CC2D2A, LARGE1, ARMC8, CHD3, SSPN, TRAPPC10, WDR91, FRS3, EML6, TACC3, MRPS25, CNTRL, GPRC5A, CCDC124, RSAD2, RAPGEF5, CABIN1, MTA2, GALNT2, PRELID3A, RPRD1B, INTS6L, POLE, CD36, SREBF2, MAST3, KANSL1, NGRN, C6orf62, SEMA3C, TCOF1, AHNAK, RANBP9, NBEAL2, RBM4B, NPAT, FAT1, ZNF717, ACD, SMARCA4, TMEM63A, PLXNA2, TDRD7, MUC12, NFAT5, IQCN, ARL8A, CEP162, PIK3C3, TNFRSF10C, CCN2, SNX14, DIS3L2, BAHD1, EGFR, EIF3G, SEMA3D, CATSPERB, ALAS1, CYP27B1, MTA1, TCF25, BTRC, ZNF222, C18orf21, SYNE2, EIF5B, PARP9, PIK3CA, SNCAIP, GHR, SH3D19, GMIP, SLC4A1AP, SDC2, ARFGEF1, IGFLR1, NR1H2, MPHOSPH8, NDUFS6, ZNF600, TACC1

Column: jitc-2022-004759supp006.xlsx-Sheet1-Antibody
Genes (25): ENTPD1, PTPRC, CD14, ICOS, CD28, CD8A, CCR5, EOMES, CD69, B3GAT1, CD38, ITGAE, KLRB1, TFRC, CCR7, CX3CR1, IL7R, TIGIT, HNF1A, CD27, CD4, KLRG1, CD101, NCAM1, CD19

Column: jitc-2022-004759supp003.xlsx-Overlap_among_patients-SYMBOL
Genes (24): TCF20, SRP14, AP1M1, FGFR3, SIRPA, GOLGA8R, NECTIN4, HLA-C, APOBEC3F, IRS1, KRT1, RXRA, SLC35E2B, GIGYF2, PHF8, CHD4, PDPR, QRICH2, SEH1L, PCDHA6, PARG, CLOCK, TNFRSF10C, EGLN1
